Paper: PMC7890600
Gene lists read by software from the paper's tables and supplementary files (Rummagene). Names were converted to human gene symbols, whatever the organism studied; row order is not kept.

Column: 40364_2021_266_MOESM1_ESM.docx-0-Protein_name
Caption: oligonucleotide-labeled antibody probe pairs bind to their specific targeted proteins based on PEA technology [**1**]  Additional file 1: Table S1. 92 proteins from the Olink multiplex Oncology II panel. Table S2. The general information of selected participants, controls and cases based on different cancer stages. Figure S1. The protein interaction of 23 preliminarily authenticated proteins. Each node represents a protein, and the gene name is marked at the top right of the node. Table S3. Gene ontology enrichment analysis of the identified 23 proteins that were differentially expressed between early ESCC and controls, covering three categories, i.e. molecular function, cellular component, and biological process. Top 5 gene ontologies in each enrichment category were selected. Data were obtained from the online ConsensusPathDB- human interaction network database http://cpdb.molgen.mpg.de/. Table S4. Pathway enrichment analysis of the identified 23 proteins that were differentially expressed between early ESCC and controls. Top 7 enriched pathway were selected. Data were obtained from the online ConsensusPathDB- human interaction network database http://cpdb.molgen.mpg.de/. Figure S2. An unsupervised hierarchical clustering analysis of 23 preliminarily authenticated proteins for discriminating early esophageal squamous cell carcinoma (ESCC) from healthy controls. Figure S3. The selection feature of least absolute shrinkage and selection operator (LASSO) via tenfold cross-validation based on area under the ROC curve (AUC). Selection of the tuning parameter (λ) in the LASSO model was via tenfold cross-validation based on minimum standard error. The y-axis indicates AUC. The lower x-axis indicates the log(λ). Numbers along the upper x-axis represent the average number of predictors. Red dots indicate average AUC values for each model with a given λ, and vertical bars through the red dots show the upper and lower values of AUC. The vertical black lines define the optimal values of λ, where the model provides its best fit to the data. Figure S4. A nomogram to predict individual ESCC risk based on the identified five-protein panel
Genes (73): TFPI2, CA9, ABL1, ADAM8, ICOSLG, GZMB, TCL1A, CD160, NECTIN4, EPHA2, TNFRSF19, FURIN, WFDC2, TXLNA, CEACAM1, VIM, TNFSF10, CD27, FOLR3, GPC1, AREG, LY9, CD207, CPE, DLL1, CDKN1A, CD48, ESM1, KLK13, GPNMB, CTSV, IL6, RSPO3, LYPD3, TGFA, PPY, KITLG, ANXA1, EGF, PODXL, MIA, TNFRSF4, CXCL13, TGFBR2, S100A4, CD70, SCAMP3, GZMH, TLR3, XPNPEP2, ITGAV, KLK11, SPARC, FADD, FCRLB, RET, WIF1, HGF, CCN1, SDC1, FLT4, LYN, MSLN, TNFRSF6B, S100A11, IFNGR1, SEZ6L, FOLR1, TNFSF13, CRNN, ITGB5, FGFBP1, IGF1R

Column: 40364_2021_266_MOESM1_ESM.docx-0-Gene_name
Genes (91): PPY, TCL1A, CXCL13, IL6, VEGFA, S100A11, KLK13, HGF, KITLG, TNFSF10, MIA, NT5E, FASLG, KLK14, IGF1R, LYPD3, ADAM8, ERBB4, FCRLB, CRNN, ANXA1, MDK, TNFSF13, LYN, TXLNA, TGFA, CCN1, IFNGR1, LGALS1, PODXL, KLK8, XPNPEP2, RSPO3, WIF1, ERBB3, ICOSLG, CD160, GZMH, CD70, KDR, CXCL17, KLK11, FURIN, FOLR1, TNFRSF4, TGFBR2, CTSV, ADAMTS15, SMAD5, AREG, TLR3, MUC16, CA9, GZMB, CPE, RET, SEZ6L, TNFRSF6B, EPHA2, TNFRSF19, SCAMP3, CEACAM1, ITGB5, DLL1, WFDC2, MSLN, CEACAM5, FGFBP1, FADD, SDC1, CDKN1A, ITGAV, SPARC, CD27, FOLR3, CD48, CD207, GPNMB, VIM, FLT4, S100A4, GPC1, NECTIN4, TFPI2, ERBB2, ABL1, CCN4, ESM1, METAP2, LY9, EGF

Column: 40364_2021_266_MOESM1_ESM.docx-0-Protein_name_we_used
Genes (79): ANXA1, S100A4, TLR3, AREG, IL6, GPNMB, ESM1, LYN, FOLR1, ERBB3, TNFRSF4, CPE, CD160, PPY, CD27, FASLG, CEACAM5, CA9, LY9, WFDC2, ERBB4, CCN4, XPNPEP2, PODXL, S100A11, GZMB, FGFBP1, DLL1, ADAMTS15, TNFSF13, TCL1A, MSLN, KLK13, CD48, CD70, FLT4, TNFSF10, KITLG, TXLNA, KLK11, MUC16, VIM, TNFRSF19, EPHA2, CRNN, ITGB5, EGF, SPARC, CCN1, ERBB2, ABL1, TNFRSF6B, CD207, CXCL13, SDC1, VEGFA, GPC1, ADAM8, CTSV, ICOSLG, IGF1R, RSPO3, GZMH, MIA, TFPI2, SCAMP3, CEACAM1, LYPD3, SEZ6L, KDR, WIF1, FADD, HGF, FURIN, RET, NECTIN4, FCRLB, ITGAV, CDKN1A
